Source: Rummagene, which extracts columns of genes from supplementary tables. Genes are given as human symbols even where the study used another organism, and not in the table's order.

Genes (5): APOC1, APOE, COL4A2, ICA1L, STN1
Column: WNL-2024-100632.nxml-Table_2-Nearest_gene

Genes (11): APOC1, APOE, CARF, COL4A2, CRHR1, ICA1L, KANSL1, MAPT, NBEAL1, SH3PXD2A, WDR12
Column: WNL-2024-100632.nxml-Table_3-Gene

Genes (23): ACBD5, ATG2B, CHGB, CTSH, CYP4F11, DGKQ, DPCD, FBLN7, GRN, H1-0, ICA1L, LYPLA2, NAPRT, PARP10, PFAS, PSMD5, PYGB, SCLY, SEC14L2, SERAC1, SPATA20, TMCC3, TMEM25
Column: WNL-2024-100632.nxml-Table_5-ID

Paper: PMC11446162
